Gene lists read by software from the paper's tables and supplementary files (Rummagene). Names were converted to human gene symbols, whatever the organism studied; row order is not kept.

Genes (75): DIO2, FBXO34, DENND4C, FOXP1, XPO1, TMSB4X, GNAZ, SOCS6, CARD10, MOB3B, PCYT1B, SSX2IP, PLSCR5, NDUFAB1, KPNA3, CLCN5, IGSF11, PFDN4, CNOT6, TMEM106B, DMTF1, SMAD2, PDE4D, PAX2, PITPNM2, ZBTB18, MPZ, ADGRL2, SATB1, DCX, ELOVL4, GRAMD2A, SOBP, EN2, CILK1, ZFHX4, INA, SH3PXD2A, MCL1, FOXN3, MPZL1, BLTP3A, NEUROD2, HK3, PALM2AKAP2, DAZAP2, ZFYVE26, MLLT1, NR4A1, NDST1, FSTL4, C9orf72, SMAD1, FRYL, SMURF1, CDK18, HOOK2, KCTD2, NPEPPS, CLIP4, ERC2, GTF2H1, RNF41, XPR1, THBS1, PABPC1L2B, UBE2N, MAP4K3, HP1BP3, MAGI3, KAT5, CLASP1, PDZRN4, FUT9, KIF2A
Column: NIHMS323367-supplement-9.xls-miRNA_target-X85
Caption: more positive siRNAs (confirmed hits); Green, genes with <2 positive siRNAs. See Supplementary Tables 2–**8**

Genes (72): EVI5, S1PR2, ZC3H11A, NR5A1, CNN3, PLXNA4, SOX12, ZNF687, PAG1, GOSR1, METAP1, SORT1, SIRT1, HSDL2, MYO1C, MYT1L, FURIN, KLF13, MPZL2, DNAJA2, HOXC11, MARS2, DICER1, FRMD4A, IP6K1, MLLT3, NFAT5, GREM1, ZBTB10, NFIA, ETNK1, DCLK1, SMAD4, INPP5A, HMGCLL1, NRK, STK36, TNPO2, CADM1, DNAJA4, CARM1, HECW1, ZFP91, FIGN, ASAP1, CLOCK, SCN2B, STARD13, KREMEN1, UBE2Z, ZNF652, FUT9, SUSD6, PITX2, INSIG1, PPP1R12A, CLEC2L, NR4A3, KCNC1, PCDH17, STK4, EPC2, FZD1, MAML1, CNOT7, POU4F1, VTI1A, JADE2, TMCC1, PAPOLA, LYST, PIK3C2B
Column: NIHMS323367-supplement-9.xls-miRNA_target-X86
Caption: more positive siRNAs (confirmed hits); Green, genes with <2 positive siRNAs. See Supplementary Tables 2–**8**

Genes (70): MAP3K1, GALNT13, CILK1, IGF1, GAP43, CLK2, DDX46, FRMPD4, FSD1L, NHS, CASKIN1, PHF3, PRKAR2B, VANGL2, SLC24A3, MFAP3L, GRIA3, POLDIP2, TCF4, GRIA1, ETNK2, DIP2A, PPP1R9B, NFYA, SEMA4C, YBX2, PIK3IP1, PELI2, GABRB1, TBL1X, NBEA, PIP5K1C, TPD52L2, SRCAP, SOX4, PPIP5K2, PLCB1, TMEM135, SOS1, INSIG2, MPP2, LARP1, NSMAF, MTF1, DNAJB1, MBNL2, KCNE5, OGT, ESR1, MAP2, MYO1D, CMPK1, PALM2AKAP2, TBPL1, HOXD10, EYA4, KTN1, SEC24C, ZNF395, DPYSL5, UBE3A, CNR1, DCN, IKZF4, CALCB, CNOT4, IQGAP2, ATG14, PCDH10, ZKSCAN2
Column: NIHMS323367-supplement-9.xls-miRNA_target-X87
Caption: more positive siRNAs (confirmed hits); Green, genes with <2 positive siRNAs. See Supplementary Tables 2–**8**

Genes (71): FAF2, DOLPP1, HIVEP1, MBNL2, GAS1, LARP4, GATA3, LDOC1, FUT9, DRD1, TNPO1, ZHX3, ITM2B, PPFIA1, TM9SF3, TMEM170B, CNOT6, NUAK1, ZNF618, GAB1, TENT4B, SERP1, SPRYD3, SYS1, NDRG3, MYRIP, SLC4A8, PCDH10, CNN1, ETS2, GRIK3, FNIP2, KIAA1549, IRS1, NLK, CASR, MIER3, MTUS1, PIKFYVE, PRKCZ, KHNYN, OSBP, PHF21A, ICMT, COL19A1, PARM1, IGF2BP1, MAP4K3, IL16, NUFIP2, GALNT7, TEX2, PKP4, DDX3X, MECP2, PPP1R12B, ZCCHC24, SEMA4G, GRIA4, ZNF516, MRPL52, DEFB119, CMPK1, XIAP, F3, IHH, PLXNA2, CALCOCO1, PCGF3, PPP2R5D, EZH1
Column: NIHMS323367-supplement-9.xls-miRNA_target-X88
Caption: more positive siRNAs (confirmed hits); Green, genes with <2 positive siRNAs. See Supplementary Tables 2–**8**

Genes (68): PPP2R2B, ITPR2, PEA15, KMT5A, USP37, MYT1L, ITGA9, STRBP, DENR, MTMR9, GIGYF1, GRIN2D, DDX3Y, CNTFR, PISD, CERS2, DONSON, TMEM170B, IREB2, PAPPA, OTUD5, OGT, CTIF, IL11, FYCO1, ZNF618, MTX3, COL6A3, PDE4D, PSD3, NRF1, STX1B, MECP2, GDPD1, TOP1, FAM120C, GRIN3A, GLUD1, GATAD2B, JARID2, ZNF607, PLAG1, CNNM3, LNPK, TBL1X, DUSP2, SEMA6C, PRKD1, HLF, NUFIP2, NEK6, ETV1, CALU, PREX1, TMEM183A, SLC9A8, CASZ1, POMGNT1, ZDHHC2, EZH2, LIMK2, CNOT8, DLG5, PITPNA, FOS, IL6R, MGAT4A, XRRA1
Column: NIHMS323367-supplement-9.xls-miRNA_target-X89
Caption: more positive siRNAs (confirmed hits); Green, genes with <2 positive siRNAs. See Supplementary Tables 2–**8**

Genes (69): PLCG1, DKK1, CSRNP2, NUP153, DEPTOR, CAMTA1, NUFIP2, HLX, PALD1, SERF2, E2F1, MTMR3, RO60, SYNGR1, FOXJ2, GJC1, SYNM, GGNBP2, MORC3, ITGA9, COL19A1, MYO5A, CNR1, DOT1L, PDGFRA, SLC25A15, PHF20L1, PTPRU, GDF6, NIPBL, CEMIP2, FZD4, MED14, PRICKLE2, COX7A2L, GPATCH8, TANK, PAQR3, QTMAN, UBE2I, PURA, MYADM, ZNF697, PRRT2, IPO8, ZBTB5, SNAI1, HYCC2, GRK6, USP47, VCF1, PRP4K, OSTM1, LIN7C, PDCD4, JMY, IRS1, CBX2, TMEM200B, MEF2D, KIF26A, CNTN4, PITPNB, LINGO4, JDP2, NAMPT, PLAGL2, ZNF629, JAZF1
Column: NIHMS323367-supplement-9.xls-miRNA_target-X90
Caption: more positive siRNAs (confirmed hits); Green, genes with <2 positive siRNAs. See Supplementary Tables 2–**8**

Genes (68): HNF4G, DIP2B, KBTBD8, TSPAN5, JDP2, GOLT1B, PCDH10, SLF2, DLG1, XPO4, LMOD1, MYCN, IRS2, PPP2CB, FAM135B, ZC3H4, PTPRD, KANK4, MEIS2, CAND2, CORO1C, PRMT6, TNFAIP3, OSBP, JMJD1C, MRE11, OPHN1, PSD3, PJA2, PDCL, PLCB4, MEGF10, GMFB, KCNH3, TAP2, BICDL1, NMT1, GHR, NFASC, USP25, ZNF800, DNAJC16, CPEB3, SP1, HELZ, FAM81A, GABRB3, MYO6, HAND2, SLC30A4, KLHL36, DPF3, PRR3, COL11A1, TMF1, E2F2, RAB21, TEAD1, NAP1L1, PEX14, CPEB1, KLHL42, GLI2, GSTCD, LMBR1, SUGP2, PALM2AKAP2, PURA
Column: NIHMS323367-supplement-9.xls-miRNA_target-X91
Caption: more positive siRNAs (confirmed hits); Green, genes with <2 positive siRNAs. See Supplementary Tables 2–**8**

Genes (67): SRL, TANGO6, MYB, ZFP91, GALNT13, AGFG1, HAO1, PLPPR2, PURB, YAF2, CCNJL, HSPA5, TOB2, KCNH4, LHFPL3, THRB, SGTA, SLC38A2, USP46, COL16A1, FNDC3A, TECPR2, NMT1, KSR2, PAN3, RAB1A, PEA15, DMC1, CREB5, CPEB3, UHMK1, JOSD1, DLGAP2, NAV3, PPP2R5C, GNG7, FBLN2, DR1, PKNOX2, HIPK2, ADGRA2, DNAL1, E2F5, NALF1, ORC4, PFKFB3, CAPN1, PAX9, CRAMP1, KCNA2, PLEKHA5, NR4A2, GLRB, JAM3, TET1, KCTD16, NME4, GPRC5B, PTAR1, MEIS1, PTER, PTCH1, MYH9, ZNF827, PDE3B, RAB2B, TNRC6B
Column: NIHMS323367-supplement-9.xls-miRNA_target-X92
Caption: more positive siRNAs (confirmed hits); Green, genes with <2 positive siRNAs. See Supplementary Tables 2–**8**

Genes (67): DMXL2, GAN, TMEM198, MYRIP, PBRM1, METRNL, ECT2, TRIM39, HDAC4, NEDD4L, LIMCH1, PTPRB, DTD1, JAZF1, HYOU1, PELI3, ZYG11B, NMT2, SLC4A4, FBXO44, CPEB4, MOSPD1, PAPOLA, NAV3, HLF, TRIB2, PLXNA4, PTPN11, CRIM1, LRRC59, GAB2, TMEM127, RAB3IP, IGDCC4, GPR3, CRHBP, BICRAL, CRACD, WNK3, IKZF2, CIMAP1D, RAPGEF2, QKI, PHC2, PEDS1, PPARGC1A, ST6GAL1, UNC45A, RAB15, KCNH7, PPP2R5E, KCMF1, GPC2, GNAQ, FGF1, YWHAG, LAMC1, CAPN6, DPYSL5, KCNC1, DNAJA2, GTF2A1L, SH3PXD2A, PDE7B, OTUD4, COL19A1, CCNT2
Column: NIHMS323367-supplement-9.xls-miRNA_target-X93
Caption: more positive siRNAs (confirmed hits); Green, genes with <2 positive siRNAs. See Supplementary Tables 2–**8**

Genes (63): GALC, NRAS, GDE1, KIF1B, RASL12, PCGF3, RAPGEF2, MEX3A, NUFIP2, TMEM86A, CRIPT, PITPNM2, JMJD1C, PRICKLE2, DSEL, ZFAND5, CREB5, COL21A1, PNPT1, KCNJ12, PER1, CDK12, DYNC1LI2, LRRC8A, ZC3H4, GPD1, SLC5A3, TENM4, INSIG2, RERE, LTF, CILK1, NPTX1, TMEM200B, USP24, DNAJA4, CEP170B, PRCD, KCTD16, HDAC5, STK4, TRIOBP, RAP1B, SHB, KCND1, UBE2Q1, CD163, PDGFRA, NFE2L1, PURB, FKBP5, GPR3, PJA2, RARB, PAPOLA, EDNRB, GRIK2, CAPNS1, MPPED2, ADGRL1, DNAJB1, NAPEPLD, HNRNPA2B1
Column: NIHMS323367-supplement-9.xls-miRNA_target-X94
Caption: more positive siRNAs (confirmed hits); Green, genes with <2 positive siRNAs. See Supplementary Tables 2–**8**

Genes (64): PALM2AKAP2, UNC5A, PHACTR2, GPM6B, DYRK1A, PER2, CRISPLD1, NAA50, LUZP1, CARHSP1, SHMT2, PLAG1, ZNF280C, FOSL2, HIPK2, MAN1C1, HTR4, NUP58, ZMYND11, DNAJC21, MEX3B, GRIA3, GALNT15, BICRAL, NRCAM, TANC2, XPO4, SMARCD1, TSC22D3, TRAF4, CSNK1G3, KCNS3, RAVER2, KHSRP, COL24A1, MYO1C, GPAM, DNAJC13, NRK, KIF3B, PCSK9, ICMT, KHNYN, ARHGAP35, UBE2Z, EFNB2, RAPH1, RAB40B, LPP, MAP1LC3B, TP53INP1, IRS1, RCOR1, PPP2R2A, NUDT4, CSGALNACT1, PRKG1, PPP3R1, CD164, RBM23, JADE2, DYNC1LI2, RPGRIP1L, FLRT2
Column: NIHMS323367-supplement-9.xls-miRNA_target-X95
Caption: more positive siRNAs (confirmed hits); Green, genes with <2 positive siRNAs. See Supplementary Tables 2–**8**

Genes (65): TRAM1, KIF5B, DYRK2, SMC1A, MAP3K1, OPCML, PODXL, HHEX, PEX19, RUNX1T1, UBN1, MTUS2, PHF2, UNC5D, GATM, RFTN1, FOXK2, AGFG2, SLC11A2, LRRC1, ONECUT2, CSNK1G1, UBTD2, CSF1, MAP6, GPD1L, PCYT1B, RAP1B, NRF1, TRAIP, RC3H1, NAV1, DNAL1, COL4A2, PRRT2, FNDC4, ZNF706, PIN1, PRKCA, GRM8, CTDSPL2, ZC4H2, KCTD21, IHH, MAPK1, GPR6, IGSF11, EIF2S1, PIK3R3, GSE1, CASC3, MYT1L, MEX3C, CDC23, RBPJ, RCOR1, DNAJC21, EFNB2, GRIK3, USF3, PURB, YWHAG, ORC2, JAK1, PRICKLE2
Column: NIHMS323367-supplement-9.xls-miRNA_target-X96
Caption: more positive siRNAs (confirmed hits); Green, genes with <2 positive siRNAs. See Supplementary Tables 2–**8**

Genes (63): MFAP3L, CASKIN1, COL4A3, NUAK1, PTBP2, OSBPL6, TM9SF3, NAV3, RAB5C, IGF1, RCE1, TRIT1, SEC61A1, ZBTB10, HDAC4, RNF144A, ROR1, UNC5D, EIF4B, IGSF3, GPRC5C, PHF23, CDC25B, KLHL14, RHOBTB1, GPR137C, TSPYL4, IPO9, DOCK4, CENPV, EFR3A, CSNK1G1, NCK2, PHF21A, PRKCI, UPF2, HAND2, DNAJC24, PITX2, HLF, RHOT1, PPARA, PDCD6IP, GGA3, SUSD6, EDEM3, FOXP1, FOXN3, CTNND2, KLF13, SMG1, MAPK14, MAPK3, PIP4K2B, MINAR1, USP24, OS9, MAPK1IP1L, CTDSPL2, NEXMIF, JARID2, OSMR, SLC24A3
Column: NIHMS323367-supplement-9.xls-miRNA_target-X97
Caption: more positive siRNAs (confirmed hits); Green, genes with <2 positive siRNAs. See Supplementary Tables 2–**8**

Genes (62): OTUD4, ZC3H12A, XYLT1, JAG1, SRSF10, GPR153, GRB2, FOXO1, RPP14, PXN, KHNYN, IRS2, SLBP, PAQR9, HMGA2, PJA2, RIMBP2, KIF5B, IGSF3, PNRC1, HECA, GLRX, CDC27, RCL1, UVRAG, NECAB1, EGR3, NDST1, YPEL4, CUL3, PPP1CC, DOCK7, PEG10, MED1, SCN11A, HIPK3, TXNDC12, PRUNE2, KCNJ3, PRR7, PLEKHG3, SPATA2, UBE2D1, MAPK8IP3, DENND11, LDLRAD3, BCLAF3, MGAT4A, MAT2A, TOX3, CASQ2, RORB, KITLG, COL4A4, DPY19L1, NUFIP2, KLHL18, OTUD6B, PIGS, RAP1A, SNCB, EZH1
Column: NIHMS323367-supplement-9.xls-miRNA_target-X98
Caption: more positive siRNAs (confirmed hits); Green, genes with <2 positive siRNAs. See Supplementary Tables 2–**8**

Genes (64): KPNA1, MTUS2, PPEF2, CYLD, KLHL31, GRIN2D, CYP1B1, ZC3H6, LPCAT3, TRPM4, HMGB3, KRAS, RASA1, JOSD1, U2SURP, NUP50, INSM1, CXCL14, USP47, MAP3K20, OBI1, HMG20A, KDM7A, SEMA3A, PIM2, MRTFA, MEIS1, GREM1, HEPHL1, UBE2G1, BEND3, KCNMB2, RIC8B, PRDM16, COL5A1, PSKH1, DPP6, MAX, MARK4, SLC25A25, CDC42EP2, DR1, EIF4E, CAV1, POMT2, GABRA1, PLPP3, FOXP2, PALLD, AGO1, PTDSS1, DCAF12, RRP15, PBX3, POU4F1, GNAL, FAM117A, NHLH2, NFE2L1, RYR2, MAT2A, ZBTB44, SNTB2, PARD6B
Column: NIHMS323367-supplement-9.xls-miRNA_target-X99
Caption: more positive siRNAs (confirmed hits); Green, genes with <2 positive siRNAs. See Supplementary Tables 2–**8**

Genes (63): PDE7B, EIF5A2, CYLD, PRP4K, AGFG1, MET, PPP1CC, SLTM, PLEKHO2, KIF3B, ENTR1, MECP2, RTN4RL1, LCOR, HNRNPA3, MLX, RAB11FIP4, ZBTB47, KSR2, HIC2, CBL, DCBLD2, VANGL1, LBR, UBAP1, DYRK2, UBTD2, GABRB2, KCTD3, DPY19L2, NCS1, SENP1, SRGAP2, ZC3H12C, GNG5, PBX3, DNAAF10, JPH3, ARHGAP32, MFN2, RNF44, CYTH3, PCDH7, COL5A3, NIPA1, GRIN3A, ELAVL1, MAX, PPFIA1, ZEB2, LRRK1, CAMSAP3, PNISR, PTPRB, AMER2, CDCA7L, NOTCH1, OCRL, SOCS6, KANK4, GRIA2, JAG1, SMCHD1
Column: NIHMS323367-supplement-9.xls-miRNA_target-X100
Caption: more positive siRNAs (confirmed hits); Green, genes with <2 positive siRNAs. See Supplementary Tables 2–**8**

Genes (65): COL6A6, PRDM12, ELK3, PRDM2, KCNC4, LBX1, SGPL1, GRIK3, HNRNPU, KCNA1, SACM1L, ZCCHC24, UBE2G1, SUSD6, MEIS2, DCDC2, CYP26B1, MRTFA, ZFAND3, SMAD4, ONECUT2, DCP2, KDM7A, STK11, NOTCH2, PCDH19, USP3, PRPS2, CDK6, SP1, HIPK2, CBX2, KLF12, FRYL, SERP1, MED19, PCNX1, LIN28B, DPYSL2, PLK3, RAD50, ZC3H7B, SOX4, E2F3, GDAP1, KLC2, RNF24, PEG10, PPP1R12A, RABGAP1, XPO6, HDAC4, PSKH1, RUNX1T1, LRTM2, RETREG3, GOLGA7, LCP1, INO80, SEMA3A, ENAH, NPAT, MME, MINK1, ZCCHC4
Column: NIHMS323367-supplement-9.xls-miRNA_target-X101
Caption: more positive siRNAs (confirmed hits); Green, genes with <2 positive siRNAs. See Supplementary Tables 2–**8**

Genes (60): KLHL17, CC2D1B, MAFK, ZIC1, DCUN1D4, PHF21A, HS2ST1, KDELR2, RASA1, MMP14, ZMYND11, CDS2, PTEN, SH3RF1, NALF2, PDE3B, PPP1R9A, LIN54, WAPL, MITF, RBBP5, MRTFB, KLF16, STRN3, SETD7, HCFC1, GPR137, DUSP5, KCNAB1, SALL3, FAM234A, FZD7, HS6ST1, SMAD5, SP8, SPTLC2, ENPP4, EBF3, PLOD2, COL7A1, EPHB2, NECTIN1, SERBP1, DAB2, REPS2, EEF1AKMT2, HECTD1, CRACD, NR4A2, OPHN1, LNX2, ZEB2, PTCH1, ZNF618, GLI3, NR3C1, PCYT1B, MEIS2, SCN2B, RWDD4
Column: NIHMS323367-supplement-9.xls-miRNA_target-X102
Caption: more positive siRNAs (confirmed hits); Green, genes with <2 positive siRNAs. See Supplementary Tables 2–**8**

Genes (60): TCF4, IGF2BP1, KIF21A, NRN1, ASAP1, STRIP2, CORO6, WNK3, SEC16B, LMO2, BEND3, SRSF7, MYEF2, SOCS1, MEX3A, PDGFA, PTGFRN, PEG10, RERE, LEMD2, SF3B4, WIPI2, MAML3, SLC5A3, DYRK2, MSX1, MFGE8, ZNF532, TMEM121B, RBPMS, KPNA6, R3HDM1, EEA1, G6PC3, LRAT, DDX6, U2SURP, ZNF148, PLAGL2, DAZAP2, GREB1, ERBIN, SLAIN2, PRKD3, NR4A3, ITGA5, SCN2A, ENPP5, ZMYND11, CILK1, PCDH8, KCNK10, SRC, RAB22A, HIC2, GLRB, GARRE1, MCU, RHOBTB1, PPP2R3A
Column: NIHMS323367-supplement-9.xls-miRNA_target-X103
Caption: more positive siRNAs (confirmed hits); Green, genes with <2 positive siRNAs. See Supplementary Tables 2–**8**

Genes (58): YJU2B, ARK2C, INHBA, LIFR, GABRB3, SOCS6, MARCKS, XKRX, PRSS23, RAB39B, IL1A, BLOC1S6, GLS, SEC16A, PRKRIP1, SLITRK5, NUMBL, LRRC4, SGK1, E2F7, KIF23, NAB1, TMED9, PHOSPHO1, MGRN1, SSH2, ITPK1, RANBP2, TLCD3A, INTS6L, SFSWAP, EPC2, AGAP3, KIAA0232, HIVEP1, SENP5, SRPX2, SLTM, KIAA0408, PRR18, ERC2, DENND4C, MON2, MLLT10, PCGF3, ZNF697, WNK3, RNF121, CPEB3, PTP4A1, DCBLD2, KIF3C, HNRNPF, MYLK4, RIMBP2, ZNF219, GRPEL2, EFHD2
Column: NIHMS323367-supplement-9.xls-miRNA_target-X104
Caption: more positive siRNAs (confirmed hits); Green, genes with <2 positive siRNAs. See Supplementary Tables 2–**8**

Genes (60): SEMA6A, RNF138, MIER1, IQSEC2, PSD3, RAC1, CEP68, ZNF704, MYT1L, MTF2, LIMD2, PIP5K1C, EVI5L, NADK, SNTB2, RNF38, DDX3X, SMARCD1, CPS1, ORAI3, HOXA11, PRSS8, MAN2A1, ONECUT2, SGK3, GALNT7, EIF2S1, ZBTB38, KDM6B, IPO5, QSER1, PDE11A, DICER1, KIF3B, CCDC86, TRAPPC8, SLC41A1, HABP4, YAF2, HNRNPA1, KLHL28, STIMATE, RUFY3, SF3A3, TAL1, GXYLT1, AGO4, TET1, RIMKLA, MMP24, MBTD1, PLPP6, MAGI1, DCUN1D3, KLF4, ELMOD3, EPS15, SSTR1, PTP4A3, PLPPR4
Column: NIHMS323367-supplement-9.xls-miRNA_target-X105
Caption: more positive siRNAs (confirmed hits); Green, genes with <2 positive siRNAs. See Supplementary Tables 2–**8**

Genes (57): RALGPS1, FAM107B, DIP2A, CREB5, SLC7A2, GFOD1, GLTP, MMP16, MIA3, TET3, KRTAP11-1, PARD6B, PDZD4, PTGER4, OTUD4, KPNA3, CCNY, ZBTB5, MTHFR, ERBB3, JAKMIP2, JPH3, SDC4, PPP1R12B, PKN2, EIF3E, SOX11, RNF2, SHANK3, KLHDC8A, TRIM33, RC3H1, RAPGEF2, SOX9, LRIG1, KPNA1, IPPK, NAMPT, FAT4, DDX3Y, NCOA1, HOXB5, DDX5, MAML1, EIF4A2, MARK1, HOXA10, RPGRIP1L, ZCCHC24, RAB10, QSER1, TCEAL4, HIC1, CGNL1, MTHFD2, SLC23A2, TGIF2
Column: NIHMS323367-supplement-9.xls-miRNA_target-X106
Caption: more positive siRNAs (confirmed hits); Green, genes with <2 positive siRNAs. See Supplementary Tables 2–**8**

Genes (56): DGKA, GNG2, MTMR2, MLEC, CRISPLD1, CD151, SLC7A8, PDE4B, UHRF1, RARB, EIF4A2, RALGPS1, KPNA6, RREB1, RORC, PTGFRN, PFKFB2, MED29, TEAD1, PCDH19, HOXB3, NAP1L5, ERBB4, TIPARP, PPP1R15B, DIP2A, PLXNA4, LRP6, DLG2, SLITRK2, KLHL18, SPATA2, KY, RERE, MTM1, JOSD1, GLRA2, HOXC13, RAPGEF2, AMER1, CHAC1, MOB3C, MAP3K3, ZNF148, ZFHX3, LNPEP, ELAVL2, SIPA1L3, MIDN, RAP1GDS1, FBXO10, SOX30, HIC2, NFIB, TMEM50B, SGK3
Column: NIHMS323367-supplement-9.xls-miRNA_target-X107
Caption: more positive siRNAs (confirmed hits); Green, genes with <2 positive siRNAs. See Supplementary Tables 2–**8**

Genes (54): LMO3, HLF, NFIX, SLC39A1, PHF21A, LRP12, LUZP1, SPOP, AGFG2, RICTOR, SLC8A2, LATS2, SMAD4, CSNK1G1, KRAS, JAZF1, PPP1R16B, MAP3K5, SHANK2, RASA1, KALRN, KSR2, EIF4B, ZFX, GP5, DLGAP2, DLG5, TET3, TNXB, FBXO11, GXYLT1, CDC14B, MRPS25, EREG, SERPINE1, RRM2B, MYO18A, PDGFRA, NCK2, TRIM9, FAM13C, RC3H1, SPOPL, RAP2C, POU4F1, VPS26A, RBM39, CAVIN4, NECTIN2, CHD2, HOXD10, ZBTB18, EN2, MIER3
Column: NIHMS323367-supplement-9.xls-miRNA_target-X108
Caption: more positive siRNAs (confirmed hits); Green, genes with <2 positive siRNAs. See Supplementary Tables 2–**8**

Genes (57): LGALSL, ESR1, KCTD1, DNAJC5, ENAH, HS3ST2, STK4, JDP2, EIF5, SRPK2, KAT6B, CHD5, WAPL, SYNM, TMEM26, PRELID3B, GNA13, SMC5, PRUNE2, PPARGC1A, CTNNBIP1, MAB21L2, NFKBIZ, MORC3, RFX7, SFRP2, LRP6, SLC7A2, ESYT2, RAPGEF5, HMGA1, LYPLA2, MLYCD, KREMEN1, TOP1, ZNF654, PIK3AP1, FBXO41, LIN28A, PKIA, MTCL1, GPC4, RPS6KA3, RGS16, NDFIP2, RAB5B, RNF170, RBPMS, MYCBP, SLAIN2, PI4K2A, CDC42EP3, LANCL3, ZNF217, TAB3, TSPYL4, MYPN
Column: NIHMS323367-supplement-9.xls-miRNA_target-X109
Caption: more positive siRNAs (confirmed hits); Green, genes with <2 positive siRNAs. See Supplementary Tables 2–**8**

Genes (60): RNF185, KCNH8, NET1, WDR82, MAP4, ELL2, CDCA7, ENOX2, RBPMS2, ZNF706, CHD6, SLC23A2, GNG12, MYCL, LRRN3, MOB3B, PIK3C2A, SCYL3, MAGI3, HTR7, LRCH2, LIN28A, IFNAR1, ATG14, RHPN2, TACC1, SNX1, UBOX5, SOX13, MAMDC2, RAB5C, RAPGEFL1, PPM1D, ETNK1, POGLUT1, LRP1, RIC8B, DMRTA2, NHERF2, PLOD1, ZNF516, NIPBL, DNAJC16, GPR180, FAM81A, UBA6, TRA2B, MSRB3, DNMT3B, SESN2, HMGA2, RANBP10, PLEKHG3, MYT1L, CTNND1, FEM1C, STAG2, TRIM25, NAA15, KCTD10
Column: NIHMS323367-supplement-9.xls-miRNA_target-X110
Caption: more positive siRNAs (confirmed hits); Green, genes with <2 positive siRNAs. See Supplementary Tables 2–**8**

Genes (59): DOT1L, IGF1R, TRMT5, MAP2K1, HOOK1, STK25, N4BP1, KCNMA1, POFUT1, CUEDC1, LRP1B, DNAL1, RNF216, UBTD2, LMBR1L, MYH9, PNKD, SNX15, KIAA1217, UBE2J1, RPS6KA3, UBE2R2, GPR85, EPB41, RC3H1, ENAH, LCORL, FGD4, SESN1, LUZP1, PPP3CA, SLC2A1, GPAM, MAP4K4, NMT1, NAALADL2, GSE1, SRSF1, RAB8A, FBN1, SMARCE1, ZNF697, CILK1, SPTBN1, RSPO3, PLAGL2, SLC12A5, CHD7, CDCP1, KAT6A, DMTF1, RPGRIP1L, RANBP2, LRRTM3, ETV1, MAP2K7, NAA50, NFAT5, WIPF2
Column: NIHMS323367-supplement-9.xls-miRNA_target-X111
Caption: more positive siRNAs (confirmed hits); Green, genes with <2 positive siRNAs. See Supplementary Tables 2–**8**

Genes (57): AREL1, ELAPOR2, PPRC1, LCP1, CHIC1, EXOC5, NAP1L1, NGFR, UBR1, SLC30A6, IKZF1, NOG, EPB41L5, SEMA3A, USP30, HOXC11, STK4, DNAJB9, NBR1, ZBTB1, RAP2C, PPP1R13B, TSHZ3, SAMD12, FBXL19, RASGRP1, SNX30, ST8SIA1, EPB41L4B, RNF111, ADGRG6, SS18L1, PPFIA1, IGF2BP2, MAP4K4, PLEKHA3, SHROOM3, MAPK14, SHE, GRSF1, MYO1B, MAPK1IP1L, LRP2, KAT6B, CELF2, FGD5, CDH2, KIAA0232, DZIP1, LVRN, SRSF11, NCAPD3, SLC4A4, DNM2, LMTK2, UBE2Z, RUNX2
Column: NIHMS323367-supplement-9.xls-miRNA_target-X112
Caption: more positive siRNAs (confirmed hits); Green, genes with <2 positive siRNAs. See Supplementary Tables 2–**8**

Genes (57): MBNL1, IGSF9B, TTC39A, E2F3, ZNF148, SURF4, RARG, CYCS, MYT1L, CHORDC1, RELCH, LMX1B, FBXL3, SENP1, NCDN, SMAD4, SIAH1, SOBP, HOOK3, NRIP1, FAM20B, FYRD1, MECP2, PPP1R2, FGF19, GREM1, SSX2IP, DPYSL2, DNAJC16, SLC10A7, MAK, NCOA1, SRSF2, EPC2, NOTCH2, RASSF3, CDH9, SATB2, EPN2, HOXD1, RNF114, N4BP3, MINAR1, PPP1R10, POU3F1, PLPBP, INTS6, UNK, LRRC55, SLC25A53, SLC31A1, LDLR, YWHAZ, TRAPPC8, UBL3, SEMA6A, MAPKAPK2
Column: NIHMS323367-supplement-9.xls-miRNA_target-X113
Caption: more positive siRNAs (confirmed hits); Green, genes with <2 positive siRNAs. See Supplementary Tables 2–**8**

Genes (54): NEO1, SLC35H1, STAC2, IPO8, HTR1E, MAPRE2, MCFD2, SGPL1, FBXW2, GRIA3, LIFR, MED1, ZNF212, PPP3CA, RCC2, EPHA4, SENP7, SLC2A1, NR1H3, NDRG3, STX5, DNM2, NCOA1, CEBPA, TEAD1, HS6ST3, NOVA1, PTAR1, SENP2, SIDT2, CCSER2, VAMP3, ZNF473, DAAM2, NUAK1, TEAD3, PPP1R9A, FAM43A, KIAA1549, CHRNE, SMAD5, USP15, MAP4, SLC6A3, LRRC8D, EPS15, E2F2, GLYR1, EGR3, KLF3, IRS2, MFHAS1, RASA1, UBE2D3
Column: NIHMS323367-supplement-9.xls-miRNA_target-X114
Caption: more positive siRNAs (confirmed hits); Green, genes with <2 positive siRNAs. See Supplementary Tables 2–**8**

Genes (56): SERPINE1, RHBDL1, NPTX2, ISLR2, CIAPIN1, PTEN, SMAD2, PRDM1, EIF2B5, E2F7, SLC39A10, EPS15, KLF6, KIT, GRIA4, LIN28A, UBE2G2, NUDT8, NSMF, SLC25A53, SIN3A, SUPT16H, SFRP1, ZNF609, FNDC3A, TERF2, VEZF1, KATNAL1, ERLIN2, USP47, PTPRD, SLC38A2, DPYSL2, TENT5B, RDX, NDEL1, MED26, MAPK1, NR4A2, MCM3AP, SIRPA, CHIC1, HSPB8, TMEM143, RPL22, SP7, DAB2IP, PRDM16, RALGAPB, HTR4, MED14, MAP4K5, TBX5, NFAT5, MIER2, FGF12
Column: NIHMS323367-supplement-9.xls-miRNA_target-X115
Caption: more positive siRNAs (confirmed hits); Green, genes with <2 positive siRNAs. See Supplementary Tables 2–**8**

Genes (55): PTPRD, RGS6, SOS1, SVOP, JDP2, MITF, MAPK6, TGFBR1, WDR48, NUFIP2, SNX9, KLF4, CLASP1, HTR2C, RPS6KA3, NF1, SLC35B3, TMTC1, MFN2, NR4A3, SLC25A36, EDN1, VCP, ERLIN2, MAPKAP1, SLC39A9, SLC6A17, FOXJ2, SPOPL, RIMS2, NECAP1, KCNJ2, KPNB1, DBT, ICOS, FGF18, PRDM8, CHIC2, NR4A2, GRIK3, NONO, MEF2A, FAF2, MKX, EIF2S1, MDGA1, LPGAT1, SH3BGRL2, GAREM1, EEIG1, PRKD1, DPYSL5, PTPRM, NFIB, KIAA1549
Column: NIHMS323367-supplement-9.xls-miRNA_target-X116
Caption: more positive siRNAs (confirmed hits); Green, genes with <2 positive siRNAs. See Supplementary Tables 2–**8**

Genes (54): SOS1, KLHL18, LRRC58, TCEA2, RYBP, PANK1, KBTBD3, FAM120C, KRAS, SYNPO2L, PTPRB, RCHY1, NFAT5, NF2, NR2C2, FOXL2, ESYT1, BEND3, RICTOR, NUP50, VGLL3, SLC30A8, SLC41A2, FLRT3, SLC1A2, GRIN2D, MBD5, CHP2, THRB, CLCN5, SLC7A11, SOX11, NTN1, MED15, IGF1R, VDR, PRUNE2, KHDRBS2, EFNB2, KMT2A, SPRYD3, TRIM45, MTMR4, XYLT1, DUSP8, RNF11, ESRRG, MEGF11, EIF5B, OSTC, ID4, MCF2L, NFYB, PURB
Column: NIHMS323367-supplement-9.xls-miRNA_target-X117
Caption: more positive siRNAs (confirmed hits); Green, genes with <2 positive siRNAs. See Supplementary Tables 2–**8**

Genes (56): RNF8, RCOR1, NECTIN1, IGFBP5, PPP1R26, FASTK, FHIP1A, FRMD4A, NFAT5, IGF2BP1, DYNC1LI2, PAPPA, WDFY3, NRL, MYBL1, PUM1, KIAA0408, TM4SF1, MEGF9, MCFD2, KLF13, CLDN2, ELAVL2, SYT1, SOX4, NFIB, MEGF8, MED1, NHLRC3, EFR3A, NUMB, SOX11, FNDC3B, SLC6A6, LSM14B, SATB1, P3H2, TLK2, SMAD4, MSN, SLC35A1, TXLNB, SLC25A25, DCX, RIOK3, GRK6, VPS33A, PTAR1, ETNK1, SSH2, ORAI3, SPAG7, CERS6, MOB1B, YTHDF3, CHST14
Column: NIHMS323367-supplement-9.xls-miRNA_target-X118
Caption: more positive siRNAs (confirmed hits); Green, genes with <2 positive siRNAs. See Supplementary Tables 2–**8**

Genes (56): SLC25A36, KLF3, SOX4, NUFIP2, NUMBL, N4BP1, CLOCK, MEGF9, GSPT1, MSL2, SPIN1, SMURF1, FRS2, FAT3, RAB11FIP4, EWSR1, RGS7BP, EGLN3, TAGLN2, LIN54, PARD6G, WNT1, MEX3B, SCRT2, SEMA6D, MED13, SMAD5, TMX3, OLA1, RNF5, DYRK1A, PUM2, METTL9, PAX3, MTF1, SUFU, ZC3H12C, DDX46, ELP1, FHIP1B, CLDND1, LDLR, NFYA, CFAP97, QSER1, UBA6, TMEM170B, WNT5A, SLC6A6, IMPA1, MINAR1, MAF, NFIA, ELF2, SPRY1, FNIP1
Column: NIHMS323367-supplement-9.xls-miRNA_target-X119
Caption: more positive siRNAs (confirmed hits); Green, genes with <2 positive siRNAs. See Supplementary Tables 2–**8**

Genes (54): MGAT5B, SNX27, SMARCC1, IKBKE, VSIG1, TCF15, NF1, KANSL1, MAGI2, MEGF11, ENTPD1, ZFHX4, SLITRK1, LIMD2, MFN1, CLIC6, SLC4A5, EXOC5, CNIH2, TENM2, NHP2, ST6GALNAC5, MMAB, LMO1, EGR3, DDX6, NFIB, FYCO1, GSPT2, MTMR12, RAB43, KDM2A, OCIAD1, PAIP2B, TMEM65, XKR6, SP6, E2F1, FNIP2, INA, LNPK, PDCD10, RAB22A, SEMA4A, RSPO2, UBE2K, MTMR9, SLF2, RIC8B, XYLT1, TBPL1, KLF4, PARP16, SUPT16H
Column: NIHMS323367-supplement-9.xls-miRNA_target-X120
Caption: more positive siRNAs (confirmed hits); Green, genes with <2 positive siRNAs. See Supplementary Tables 2–**8**

Genes (54): KIAA1549, KLHL28, RALGDS, F5, GAB2, SYNGR1, PPP6R2, SNX29, KIF1C, MAP3K20, DEDD, ST8SIA4, SGK3, RAPH1, NFIX, UBFD1, MTMR3, CNIH3, SLITRK3, ROCK1, CLIP3, E2F2, LMO3, SMPD3, MAP3K5, SEMA4B, NPNT, INSIG1, ZDHHC23, TCF7L1, TENT5C, FOXO3, PDGFA, EPS15, NKTR, RPRD1A, SMAD3, DCAF10, MGAT1, H3-3B, ZNF148, RANBP2, TMEM9B, LIN28A, MOSPD2, MTSS1, IQCB1, AGO1, TENM1, PCSK7, PCDH1, TCF20, TFE3, FBXO28
Column: NIHMS323367-supplement-9.xls-miRNA_target-X121
Caption: more positive siRNAs (confirmed hits); Green, genes with <2 positive siRNAs. See Supplementary Tables 2–**8**

Genes (50): DEF8, IRS2, MGAT4B, MIER3, RET, BLOC1S5, EEA1, ROCK2, RBM15B, MPP3, ITGB3, ONECUT2, SH2B3, SMAD4, NXT2, TCF7L1, PDS5A, SIRAL2, USP31, CNN1, TANC2, EPS8, LMTK2, SOBP, NKX2-4, FBXO48, SOX4, NELFA, AGO4, NOTCH2, TMEFF1, TRIB1, CLOCK, TGFBR1, SERTAD1, RBM25, TRAPPC10, KPNA3, FOXP1, GIGYF1, PAG1, FBXO11, PDIK1L, ZFX, SCHIP1, PCDH7, MYO16, HAPLN1, ZNF644, LDB2
Column: NIHMS323367-supplement-9.xls-miRNA_target-X122
Caption: more positive siRNAs (confirmed hits); Green, genes with <2 positive siRNAs. See Supplementary Tables 2–**8**

Genes (55): SHANK2, ERBB4, RIMS3, SMPD3, SMCR8, WIZ, LRRN1, ODF1, MYH2, ITGA2, TGOLN2, EFNB1, ZSWIM5, EIF4E3, RIC8B, GLIS3, FAM120A, KIF2A, TBL1X, PDLIM2, YWHAG, RCOR3, LTBP1, SPRED1, KMT2A, CMPK1, FOXP2, LHX6, PEA15, MIPOL1, DENND1B, SESN1, HCN4, MBNL2, NOVA1, USP48, SCRT2, ZMYM3, FBXW11, MTF2, LPP, TM9SF3, OSBP, MIB1, TMEM132B, PAQR9, NANOS1, NR2C2, TTYH3, ZNF654, PER2, SORCS3, ITGB8, FBXO34, CNOT6L
Column: NIHMS323367-supplement-9.xls-miRNA_target-X123
Caption: more positive siRNAs (confirmed hits); Green, genes with <2 positive siRNAs. See Supplementary Tables 2–**8**

Genes (54): CNTNAP1, LRRC8D, ELK3, MYO5C, SFXN5, LYSMD3, SPTBN1, EFNB2, TUT4, ZNF711, ZNF385A, ZFX, DHTKD1, MEGF9, FIGN, CNKSR3, PDE4D, TMEM123, FGF6, KCNC1, SLC25A22, MLXIP, THSD4, SNX15, MKNK2, RYR2, SPRY4, RNF213, ERLIN1, PABIR1, NUAK1, PAPPA, KMT2A, OLA1, RMND5A, RERE, GNB5, PHF1, ERP44, VPS26B, JOSD1, PIAS3, SHOX2, LMO3, TMEM9B, NAA50, PDRG1, KIT, HIPK2, NOX4, SNX1, FOXP4, MTMR3, MAN2A1
Column: NIHMS323367-supplement-9.xls-miRNA_target-X124
Caption: more positive siRNAs (confirmed hits); Green, genes with <2 positive siRNAs. See Supplementary Tables 2–**8**

Genes (55): DIABLO, TRIB1, ZNF608, RIC8B, AGO1, NAV3, SOCS6, OLFML2A, TMEM167A, MAP1B, MLLT10, KLF12, SH2D2A, NPHP3, MAB21L2, ZMYM4, FIBIN, COBLL1, LYPD6, MYT1, ENPP4, KCNC4, MYO6, TCF15, MTF1, MEIS2, PHF8, MAP2K4, FIGNL2, EMC8, ERRFI1, OGT, ZNF793, SOX11, RNF144B, TMOD3, HLX, PER2, DENND2B, SIAH1, FAM177A1, ZFHX4, PICALM, RNF41, MSRB3, GNPDA2, SCAMP5, PAX6, SLC2A12, UBAP2L, KCNC1, FOXQ1, SRC, WDR37, PEG10
Column: NIHMS323367-supplement-9.xls-miRNA_target-X125
Caption: more positive siRNAs (confirmed hits); Green, genes with <2 positive siRNAs. See Supplementary Tables 2–**8**

Genes (51): STC2, MAP2K4, SPATS2, MNT, FKBP1A, SP8, TOMM70, KCTD10, PIK3R3, PCDH10, MAPKBP1, SLC31A1, CPD, PGR, MTMR4, MTF1, EIF2S1, RPS6KA4, MEX3B, KCNJ15, SLC12A6, GLYR1, NETO2, FRMD6, RIMBP2, SIPA1L2, MYT1L, TRIM56, WDR44, ORMDL2, GPR137C, ST6GALNAC3, MAPK1, TAFA2, KLF3, ROCK1, UBE2D3, TRIM9, HMGB3, ETS1, ZNF618, PHOX2B, OTUD4, ZBTB18, COL12A1, PELI3, NPNT, TEAD1, ZNF362, DIAPH2, ENPP5
Column: NIHMS323367-supplement-9.xls-miRNA_target-X126
Caption: more positive siRNAs (confirmed hits); Green, genes with <2 positive siRNAs. See Supplementary Tables 2–**8**

Genes (52): PCDHA1, ZNF704, EPB41L1, NHLH2, MDFIC, MDM4, CALHM5, NPTN, MAP4K4, SPATS2, FRY, MTSS1, ETS2, RNF125, HNF4G, COPS2, KLF9, KCTD16, GRHL2, RSPO4, THBS1, ZNF532, MFAP3L, ZNF644, PHC3, STC1, CPEB1, PLAG1, TXLNA, WDR82, PFKFB4, SLC24A3, TP53INP1, SULF1, KCTD9, MICOS13, SLC19A2, PLEKHM1, SERTAD2, DIO2, NAA15, MTMR3, STAC, RRP1B, PAG1, MOB1B, TSPYL5, EIF4G2, N4BP2L1, SLC8A2, MBD6, UNKL
Column: NIHMS323367-supplement-9.xls-miRNA_target-X127
Caption: more positive siRNAs (confirmed hits); Green, genes with <2 positive siRNAs. See Supplementary Tables 2–**8**

Genes (50): BLOC1S5, FNDC3A, TMX1, NASP, FAM234B, STK38L, HNRNPF, PHF21A, SATB1, PCDHA10, KPNA1, STAG1, TIAM1, MTUS1, SMARCC1, MDGA2, COPS7A, DIP2B, EIF5A2, EPC2, QTMAN, XKR6, ETV5, NLGN2, POLE4, RTN4, BRINP3, NAP1L5, PAIP2B, SETD7, PLEKHO2, PGF, CRAT, MEF2C, ZNF706, SLC35A5, ZNF609, WWC2, MAPRE2, MEIS2, NR4A3, SMYD5, SPTY2D1, MPP2, PALM2AKAP2, SYS1, UBE2Q1, TPPP, RPP14, FSTL1
Column: NIHMS323367-supplement-9.xls-miRNA_target-X128
Caption: more positive siRNAs (confirmed hits); Green, genes with <2 positive siRNAs. See Supplementary Tables 2–**8**

Paper: PMC3229641 (part 4 of 6)
